Paper: PMC5120471
Gene lists read by software from the paper's tables and supplementary files (Rummagene). Names were converted to human gene symbols, whatever the organism studied; row order is not kept.

Column: 12864_2016_3308_MOESM6_ESM.xls-Sheet1-Unnamed_1
Genes (90): SLC2A3 IL12RB2 NR4A3 SKA3 HERPUD1 RAMAC TYMS MED31 RNASEL UBASH3A P2RY10 RGS1 MAP3K8 HRH2 SIK1 KIF18A FGF9 ADAM9 NAMPT ENC1 CD83 NCAPG CSTA TAF1D ADCY3 NR4A2 PRC1 AKTIP MMP8 ZNF267 TOP2A NFKBIA TNFRSF10D DNAJA3 HSPB1 MED11 CCNE1 DTL ETF1 S100A12 MXD1 FCAR S100A8 MKI67 PBK MNDA TNFAIP3 MMP9 MCM10 ODC1 PELI1 SAT1 RBM7 SGK1 GATA3 PTGER4 NRAS TTK BUB1B VIPR1 E2F8 NEIL3 PER1 SRGN PMAIP1 BCL6 RBBP8 FABP5 KIF11 PTP4A1 GADD45B CLC DUSP5 CHEK1 MINPP1 PFKFB3 CCR8 CD38 ADORA2A PLK4 ZBTB10 DUSP10 OLR1 LTF MYC AREG CD55 SOD2 ID3 VAV3

Column: 12864_2016_3308_MOESM3_ESM.xls-Sheet1-Unnamed_1
Genes (1707): PRDM1 H2BC14 SLC39A6 FCMR SPICE1 DARS2 DNAJC3 GZMA CDC37L1 RRAGC SLC12A6 THNSL1 ZNF235 HEATR1 DCAF12 GNAO1 DCTN2 PLXDC1 ZNF518A AUTS2 EGR2 DDIT4 H2BC9 CCNH DENND10 SLC61A1 PCDHB11 OR4K2 TIFA ACSS1 LRRN3 HOXA11 SLC35D2 DUSP8 KMT5B H4C11 CCR6 CCR10 GDI1 UST CRIP1 GATA3 TMEM254 HLA-DRA XPO4 DAPP1 ACIN1 ANKMY2 BLM TCF7 CHML GRN ZNF146 CASP2 KRT72 B3GALT2 VAMP8 GPR15 HEATR9 IFI44 IL9R EYA1 TTYH2 ADAM8 CISH PSMD5 CHMP2A SRSF3 TRIP4 CX3CR1 PSMD1 MYC PDZD2 TMEM116 SLC40A1 CEP43 POT1 NSG1 SLC15A3 AKR1E2 SLAMF1 PROSER1 MSL3 MUC1 IL2RB IL18R1 METAP1D PLOD3 NETO2 ETFRF1 AHNAK CMTM6 ZNF469 EZH2 ARHGAP1 PFKP ARHGAP5 TMED8 CYB561 GCNT4 CTSC DGKH SAMD12 BNIP3L GNAI3 COPB2 C19orf33 SCML1 ZMAT3 KRTAP4-7 KLK10 ITGA6 RTKN2 POP1 AP1S2 MDM4 PRMT9 COMMD10 LMBRD2 MAJIN GIT2 GUF1 ATXN1 GAL3ST4 HACD1 TENT5C FOSL2 MTA3 DOCK9 SLC1A4 PRPF19 ZNF623 ADGRE1 ANPEP LRRC47 TSPYL2 H2BC3 SLC26A11 SUSD3 CHMP7 DPY19L4 BEX3 JAKMIP1 FPGT TOP1MT N4BP2 TPST1 CD40LG KLF10 ADAM23 MYL6 SHMT2 SEC61A1 CD55 SNRPN CYB5B CRIM1 RUNX3 LYRM4 ARID5A IRAG2 PHTF2 OGFOD1 TTC3 RETSAT EPB41 HOOK1 LRRC1 LMO7 MLEC CFH TTN TP53INP1 CGAS PIK3R4 ATP6V0E1 B4GALT4 ZNF609 CACNB3 EXOC2 GNG5 SRPRB TSPAN2 TTC12 SYT11 CIPC KLHL3 SH3BP5 ANXA4 CNST CMTM1 ENPP2 NDUFS7 MAP3K12 ENO1 TUT7 RALA QTMAN CCR5 FUCA1 MTA2 KRTAP4-1 TTC14 YWHAH TTC9C AZGP1 KLF8 PARP1 CPLX3 TDRKH ELK3 ACTA2 RASGEF1A KIFBP SF3B3 MAML2 P2RY14 MYO15B GLCCI1 PSMB3 HIF1A TMEM87B BMP2K CCDC47 ZNF14 NOBOX LDLRAP1 FCHSD2 OR13C4 TMEM255A PGM2L1 TNF EEPD1 ATP2B1 CTSB PLCL1 DUSP2 BPGM ACOT9 COPA TBXAS1 BCS1L PBDC1 CCDC125 NOG DAAM1 FRMD4B ZNF140 KBTBD7 ARAP2 BCAS2 BMPR1A EFR3A HIVEP2 PRXL2C TPR CCR4 CTNNA1 MAMLD1 DZIP3 LRP8 RRM2 ALDH5A1 ADCY3 PARP4 LPGAT1 NHSL2 NIPA1 HSF2 WDR11 CGA TIMD4 MAP4 ALG11 ESCO2 MACF1 APBB1 TRIM23 MTM1 OGFRL1 BBS4 NEK11 NMUR1 TMEM220 CPT1A CD63 PKM ARHGEF11 PRF1 CEP162 SLC8B1 KDSR TRAK2 MYO5A TMCC3 DENND5A LDHB MCOLN2 HSD17B1 DCHS1 SELPLG FGGY OXNAD1 LMAN2 JAKMIP2 TNFSF10 NCALD CLDN19 CPPED1 ILK PRKCB CBX6 CACHD1 DCAF7 YIPF1 LYAR TMX4 KDM3A PCSK5 RGL1 ERCC4 ETV3 ALAS1 PLK1 CHN2 BUB1 ICAM3 SLC66A3 H4C3 METTL6 DNAJA4 TMEM243 GAGE1 FCHO2 LIG4 CNTNAP3 GALC CNEP1R1 TRADD CLIC1 ZNF93 MAL RTL1 ANKRD27 CMSS1 PIM1 GART SGPP2 ACVR1 OR5B21 AIMP2 NR4A1 POLM RBBP8 YWHAQ YPEL5 FERRY3 STT3A MPEG1 S100A4 SQOR PLEKHA5 RBMS2 ANXA6 TIGD1 OR6K6 SLAMF7 SLC17A5 OSBPL3 PFKL RFT1 LCE3B ZNF573 ERVH48-1 IFT80 ZNF518B AHR LRIG1 RCAN3 SFMBT2 DNAJC1 STPG3 EPHX2 VHL MEF2C ATP10A LGALS9B WASHC5 RPS13 RNF144A CNIH4 WEE1 RARG TCEA3 BCL2L1 COPG1 ACSL4 HERC6 AJAP1 RFC1 TBCB ATP6V1A AQP3 RECQL PDZD4 IL2RA CAPN1 PIGN NABP1 PLEKHG3 THG1L SDR42E1 ZNF200 GEMIN7 ZNF141 SEMA5A LTV1 ID2 SIT1 SLITRK2 LOX NFE2L2 ACTR1A TAF4B CKAP5 HIF1AN RBM11 H4C16 CTBS PPM1K CLPX SLC25A20 ECPAS MS4A3 HRH2 SGK1 APOL1 LEPROTL1 ZNF844 IFIT2 IPCEF1 SH2D1A LIMS1 KLRG1 MRPL39 HPGD CBLL1 NUDT21 TECPR1 PPP1R18 CASP6 COTL1 FOXS1 SNTB1 IL18RAP NCF4 BARD1 SNX19 PAWR PLXNC1 TCIRG1 ZNF597 LASP1 ITPKB ABLIM1 MKI67 ATP1A1 SERTAD2 ZKSCAN1 ECE1 SMAD3 ENOSF1 RNPEPL1 BACH2 MYB INTS8 CD226 IL10RA MMS22L NPAS2 ZSCAN16 SULT1B1 MYBL1 KRT73 SMG1 DLG4 CAPN2 STAP1 TET2 SPTLC2 PRPS2 GLIPR2 MPHOSPH9 CNKSR2 LSM5 DLGAP5 DERL1 PLCB1 CAMTA1 KIAA0825 RETREG1 GPR18 PPT2 DCPH1 RAP2B CARF FLOT1 SLC4A10 AP3D1 DDIT3 S100A8 TCAIM UTP6 EFCAB13 GYG1 HLA-DMA ZDBF2 TOB1 UTP3 ACADSB CST7 ALOX5AP SYNE2 PNP PTPRCAP SEC24C C22orf42 SLC9B2 BCAP31 FAM216A TOB2 HHAT PER1 AGL SYDE2 ST8SIA1 TAGAP NAGK ZNF483 CXCR5 SPCS3 EPHA4 REEP5 ZNF516 HLA-DRB3 FLNB MFSD1 RAB27A P2RX4 MKNK2 CETN3 SATB1 VNN2 MANEA RBIS NRIP3 C12orf75 HNRNPUL2 PRNP IFI16 AIM2 PRKN EXOC5 CCDC141 VPS13A FBXO30 ACTN4 ZNF273 UBE2Q2 USP53 TRAPPC13 SSH2 IGF1R ZMYM3 ELAPOR1 CLCN3 MR1 KANSL1L H2BC18 ADAM19 NIPAL2 SNX29 KLHL21 NDUFC2 APBA2 PSENEN ZNF615 RNF14 MTSS1 SDCCAG8 INTS7 PIBF1 TMEM86A FAM181A LMO4 STAM GCA TOX NPC1 CD74 NBEAL2 LEFTY2 FAS MMP23B SEPTIN11 C21orf91 HNRNPLL SIAH1 MRI1 LBR AMN1 CCR8 ENDOD1 KIF3A LTA4H UNCX CDK5 KLHDC1 CDCA7 KRTAP5-7 C5orf22 COL6A1 GPR171 PTK2 AMER2 CUL4A DMXL1 RHOQ RSPH9 ASTE1 NOC3L MFN1 TRNT1 H3-3A PHLDB1 LEF1 UTRN TRIM44 WIPI1 SLC46A3 BZW2 MRPS35 CXCR4 HRH4 ITPRIP SLX4IP ITGAL PRRT1 WRN SBDS TM9SF2 PBXIP1 GDE1 TNIP1 PEX11B AKR1C1 TMEM156 HSD17B4 KATNAL1 MAPKAPK2 PTGDR DPY19L1 SEMA3A EDEM2 RPL27A ZNF540 ACP2 PRKCA HLA-DRB4 CYTH3 CEP55 ZNF232 ATN1 RAB30 PRDX3 GET3 ME1 PTGER2 CLDND1 CREBL2 CARMIL1 CDC123 LCMT2 FBXO48 NSMAF STX11 NOMO3 ADGRG5 MRPL58 SLC44A1 CHN1 ADAT1 PCBD1 M6PR ZNF484 TRAF1 TNFRSF9 TBC1D14 PEPD BCKDK HLA-DQA1 ZNF43 SRGAP2 NFKBIA ANTXR2 GLB1 VWA7 KIF20B PSME3 ITGAV KCNN4 CLK1 STARD7 RMC1 PRR5L PRDM8 TCTN3 TBC1D2B WDR44 BCAT2 MTMR3 VPS26C RRN3 FNTB H2AC17 GZF1 RAB3GAP1 DHRS7 FBXO45 RAP1GAP2 AAGAB SPTAN1 ARMH1 ARHGAP35 TNFRSF10D TOR1A NAT16 AREG RAPGEF6 ZNF217 CROT KLHL2 ZMPSTE24 MYD88 ACER1 HINT1 CEP68 PSMB8 CASP8 ERH CCDC50 ABCC5 RAB31 PIM2 GNL3 ELOVL5 MAGEA8 TENM1 NFKBIZ NEK6 ATP6V1D OCM RAB43 ZFP62 SLC6A6 BLTP3A RIC3 TM2D2 COXFA4 ZNF776 ZNF431 TTC39C FHIT SSBP4 ZNF658 NRROS RMI1 MAP3K4 JPT1 ST13 ST6GALNAC2 H4C12 RASA2 STOM ZNF816 HLA-DRB5 STARD5 ZNF223 ADD2 GOT1 SLAMF6 TRIM32 ARHGAP31 FOLH1 UTP11 LYRM7 CCR7 ZNF510 ALKAL2 CTSE LDAH TSGA10 ANXA1 MKNK1 H2AC16 ZC4H2 CEP295 IQGAP1 ANKRD26 SLC16A10 CASK ABRAXAS1 BRCC3 NEMP2 ODC1 NAP1L4 PECAM1 TNFAIP1 BEX4 DUSP10 PTPN13 CDCA7L MGAT4A SEC14L2 RPS6KA1 DNHD1 CACNB1 KLF7 BCKDHB PRDX1 TUBB2A TGFBR2 SLC71A2 SYTL2 APPBP2 PSMA4 RRP1B HLA-DPB1 CNN3 BSG SCAPER NAP1L2 ARHGEF12 SASH3 CRLF3 CYP4F22 USP28 ZNF441 RNF5 ZNF717 IRF5 MAN1C1 SLC75A1 PRKAG1 MSANTD4 B4GALT5 AIFM1 GOPC TTI2 CD99 UNG PLAG1 ZFP82 STX3 FLNA CMTR2 SIK1 KIF5C POGLUT1 IFNAR2 CASP4 PAFAH1B1 MAP7D3 CAPNS1 CLDN12 CD4 CCNA2 SHISAL2A TUBGCP5 CERK CAMSAP2 SAYSD1 CCDC66 RAB11FIP2 FAM13A WDR19 HBS1L PGAP1 CD38 ZBTB38 CCND2 NOD2 GPR149 PSMC5 MYO1C MATN1 LGALS9C NFRKB H3C7 SHPRH ZNF430 LYPLAL1 PGRMC1 TLN1 ESPN ARMCX4 HMGB2 RPL21 MS4A1 CSRP1 ZNF268 KIF11 H4C15 RAB4A C9orf72 RALB NARS2 AK5 OASL CA5B FANCI ACVR1C ZNF654 LY96 SUSD1 RAB1B IQGAP2 ATM NFKB1 APEH IL27RA NXPE3 CASP1 GSR ZBTB18 TOP2A NKG7 SPART ANAPC7 TANK ADHFE1 ENTPD1 KRTAP5-1 FHOD1 IFFO2 DCTPP1 TOP6BL S100A10 BHLHE40 PLK5 CREB3L2 IL10RB GIMAP7 DYNC1I2 ZNF780A USP15 FAM53C PARP12 HNRNPF GNAI1 UPK3A VCP TMBIM1 KIF18A KRTAP5-2 ATP8B2 FBXW5 EID1 ZNF75A S1PR5 EEF1AKMT3 ABHD2 HIVEP1 NEDD9 PSG11 H3C12 PLXND1 MARCHF3 MID1IP1 SMAD5 ICAM2 SNX24 VCPIP1 FTSJ3 MMP19 CCDC191 MINPP1 MYO1G POLH CAMK4 TNNT3 LPAR6 TNFRSF1B TMEM60 TPX2 CFLAR MICU3 GPI RBM38 SIGMAR1 DIP2B RPS6KA3 EIF6 TP53BP1 TAF8 CEP95 SEC11C TBX20 SKA3 TMEM131L ELP3 SIRAL1 SOCS3 TXK ATP2B4 DOP1A NOL11 NRIP1 ANKRD55 ADCYAP1 ZNF780B EVA1C MROH6 TMEM200A FLII PLEKHB1 ATF4 CCDC167 MTNAP1 SNN LPCAT3 KIF21A XPNPEP1 PDCD10 PHTF1 ADAM12 TRERF1 HSF5 MIB1 ATP6V0D1 PARP8 RAB3IP CDNF RORC TPI1 KLRB1 MRPL18 RBX1 CD27 DNAAF9 LGALS3 N4BP2L1 AGO4 LTK AP3M2 ZNF506 GYPC LCP1 MTIF2 WDCP MEPCE APP ERN1 HECTD3 SPAG4 NDUFS5 UBE2E2 ADPRM MRPL35 RORA TRANK1 MAP3K5 AGFG2 MAF EHD1 RSBN1L NUCB2 MLLT3 MTRF1 SPN SACK1F ZNF585B CORO1C PRSS27 HMGN4 ATP13A3 ZFP36 EOGT GSPT2 POFUT4 GALNT6 PGGHG PTPN9 IGF2R EIF4E1B SESN3 MT3 COX15 GBP1 STRBP GALM TRIB2 SLC4A5 EPHA1 LMAN2L TIGD2 KLHL15 SLCO3A1 ZNF624 RPE APOBEC3C IRS2 PRUNE1 EDEM1 ITGB7 GADD45B AKAP7 C6orf89 RNF157 DPYSL2 GAB3 FBH1 SPPL2A ELOVL1 MYO18A CHD7 KCTD7 C16orf54 MAN1A1 FOSL1 TGFBR3 MIS18BP1 ZNF248 CTSA RNF19B CCR2 KAT2A DTL CYTIP CD69 ARRDC2 PPP3CA DGKD PHACTR2 LGALS1 KTI12 ADAM17 NAA16 APOBEC3B SGTB RAB27B GALNT17 CCL5 GK PLAC8 GPRASP1 TRIM2 BTG1 CASP7 TMEM223 EDAR ADGRA3 SIAH3 EIF3A NDFIP1 DYNC1H1 FTHL17 SSBP2 FAR2 FANCF CTSH AP3S2 PLK2 RUVBL1 TRABD2A OAS2 KLHL6 CLTC NRCAM SINHCAF EPCAM FAM219B ADCY9 ZC3H12B DST RYBP CLN5 SAMD3 GLIPR1 GPR65 IL12RB2 BBS10 TM9SF1 WDR37 PDE4D ZNF365 SS18L2 PDZRN3 SEL1L3 CHMP1B GP5 IKZF2 LCE5A PAM HSPA1L LYRM2 KANK1 MPP7 PPP4R1 FCRL3 CERS6 STX7 MSMB CHDH LIMA1 NME6 TGFBI TWF2 TMEM244 CTAG2 NPAT CRIP2 MPHOSPH6 TOR1B IQSEC3 BEND5 RNF175 PTCD3 SERPINB8 SIK3 MGAT5 STRADB ZNF136 LARP4B NET1 MED8 IFNG CDC42EP3 YPEL2 VCL PPP2R2B RBM12B PITPNM1 KLKB1 ERCC8 FOXP1 SAMM50 PERP GBA1 LRRC8D KLHL24 ZGRF1 ERI1 CEP19 NRM JAZF1 SEC24D PDE3B TNFRSF11A SOS1 ZBTB24 NCKAP1L ANXA2 CSGALNACT2 PAK1IP1 ITM2C TATDN1 OGDH CPN2 ZNF529 STAT2 ABR BCL11B HLF SLC25A24 EIF4B DYNLL1 TLR1 SPATS2L VPS41 DDOST SH3GLB1 ZBTB20 DROSHA SH3BGRL3 CIMAP1D GDPD5 IL1R1 ZDHHC18 HYLS1 TPP1 PEAK1 TRPV2 SANBR GFUS TMEM43 CDC7 RUNX2 PLPP1 HLA-DQA2 NIPAL3 SLC49A4 SELL PIEZO1 RGS10 PRR3 PSMB2 CHST12 YTHDC1 APOBEC3D MTRR MTERF4 RASSF2 SFTA2 ADSL CD82 SDC4 SLC35A5 NBEA LCN10 IFT38 PICALM CORO7 CSTF1 PPP1R9B SUPT16H HPCAL4 HLA-DQB1 FBXO10 WSB2 DPF2 GTF2E1 ZNF600 PXYLP1 ZNF550 PEA15 GPAT4 NCAPH ENC1 DMXL2 RIPK3 TMEM45B SLC2A3 ZC3H13 PREX1 ARHGAP10 MAP4K1 OCRL ACLY PPP4C FOXP3 EEIG2 TMEM9B RBMX ZC3HAV1 NIBAN1 LGMN RBM6 ZNF211 BDH1 DSC1 BIRC2 PLP2 SURF4 TRIM14 ECT2 RGS1 NUSAP1 METTL18 DAXX TRMT5 TRAPPC1 GPR137B PYY SC5D ZW10 HOXD1 CLSTN3 MYO1F RAB11FIP1 GSS LRP6 TPP2 GTF2H3 LIMS3 HACD3 REEP3 TRRAP CTNS P4HB EOMES GGT7 FRA10AC1 PLEK GNA15 CYCS ITGA4 C5orf63 ACTR8 ZBTB10 SARAF HDDC2 HDAC1 MAEA CXCR3 TMEM107 CHST11 CALHM2 ARFIP1 GLUL BCL2A1 UBE2F PPP1CA DIPK2A ARHGAP25 RDX H4C13 PLA2G2C C2CD5 ZNF182 UBE2Z MRRF NCKAP1 DIAPH1 TNFAIP3 SH3YL1 RNF138 INPP5A BROX TADA2A GRAP SUMO4 SLC4A7 MCCC2 HYKK PRG4 PPARG ZNF791 RPN1 VWA5A LCE2B IKBKB KRT74 IFIT3 UGCG NPPC DUSP18 TARP APOOL OR10G8 TMEM184C KAT2B SLC22A17 MDH1 ZBTB21 ENPP5 F2R TAGLN2 EMP3 C12orf42 SEC23IP YIF1A TRIM59 TMEM181 NFE2L3 VN1R4 ALDH1B1 ZC2HC1A AFF3 SETD1B ZEB1 MGST3 ATXN7L1 KNL1 SRXN1 STING1 GPR160 MRFAP1L1 CTR9 MGAT2 PTP4A1 MOB3A IL17RB TCP11L2 ALOX5 PDK1 MYOG SH3RF3 BLMH EPS15 OTULINL SORCS3 MYLIP GPA33 ALDH18A1 AIF1 DCPS DACT1 DDB1 GTF2IRD2B IL6R PGAM1 SERTAD3 MINK1 CSF1 DOCK7 TXN VPS33A SNX10 TSPAN5 FAM156A ARHGAP45 HCCS PSEN1 HTR1B GPD1L CLIC5 GLOD4 ZBED11 RALGPS2 EDARADD H2BC12 IDH2 ZZZ3 LPXN BICD2 ADAT2 GABARAPL1 KBTBD11 MICAL2 PYHIN1 PCYOX1 SNTB2 PDE4DIP OPTN FERMT3 NUDT5 IGFLR1 BAZ2B IFI44L TRIM13 SNX9 GALR2 PITPNA TTF2 WHRN TIGIT PTGER4 KRTAP5-3 VIM RPP25L ERG28 SBNO1 CCNB2 GZMK MANSC1 SLC15A4 RNASE6 PKP4 OR8G1 TRAFD1 IL6ST GCNT1 UBL3 DHX57 S100A11 GPX1 TBX21 NKX2-5 NMNAT3 FGFR1OP2 LRRFIP1 PIK3IP1 PDE9A COL1A1 ELOVL4 BTBD8 KDM7A SLC35F2 H4C14 KCTD6 ODF2L PPP1R8 VOPP1 SCAI TMED5 APOBEC3F CRTC3 CEP170 RHOU MRPL15 MYO1D PDIA6 MYO6 TPCN1 METTL13 ACTN1 TSHZ2 CD58 CAPG SDK2 MVP TAP1 PLPP6 APOBEC3G BAG2 PIGS NHERF1 TUBA1C TSPAN15 MCF2L2 FHIP2A MMP3 ARHGAP18 HLA-DPA1 CLPTM1L SLC9A9 VPS50 PHLDB3 SPCS2 TRMT1L TRIM52 VCX2 HELLS FAM217B CDK4 ZNF175 EIF2D DNAAF2 PTPRO CUL9 NR4A2 POLR2B USP46 KDM4A ORMDL2 MED11 RAPGEF1 WARS1 SPIN4 TPRG1 FKBP11 FASTKD3 ADRB2 CYP24A1 UCN3 CD2 ALCAM KIAA1958 PHF23 TAPT1 SLC2A14 ANO6 EEA1 PAPSS1 LYPD3 MAN2A1 PCNX2 TPM4 GNS ATP10D UBR7 TRIM21 OAS1 ZSCAN30 NKX2-4 CCT6A ST8SIA4 SERPINB6 OR52D1 FAM53B MTFP1 BHLHE23 ZNF304 LYZ EBP ANKRD13A SMC6 QPCTL RCBTB2 JUN SKAP2 MMP28 SLC35E2B PPP2R2D TBK1 TRIML2 ZNF638 CEP128 ARPC1B RAB29 GSTK1 CD59 P2RX7 FAM169A FAM117B CCDC59 TMIGD2 ZSCAN26 FHL1 RAB35 ABCA2 TAF1D ELMO2 CD7 OSER1 USP6NL

Column: 12864_2016_3308_MOESM2_ESM.xls-Hoja1-Unnamed_1
Genes (189): ENC1 ACBD5 NEIL3 CD55 LYZ BBS10 DUSP10 SOD2 TRMT13 RNASEL TNFRSF10D RAMAC PLK4 TTK ADORA2A SLC25A25 ZNF14 PAIP2B PTGER4 SKA3 PELI1 SLC26A11 IL12RB2 SIK1 GADD45B ZNF267 SLC16A6 GIN1 ZNF248 SDE2 SAMD8 TNFAIP3 ZNF223 FCAR CCR8 CD38 KIF18A AREG SCMH1 ZNF322 FAM219B OR1J4 MNDA LRRC8B C1D MSANTD2 CISH BCL2L11 ARL5B HSPB1 SLC2A3 CSTA MXD1 CENPN ACIN1 OLR1 SPOPL TIA1 VAV3 SAT1 KRABD4 MINPP1 P2RY10 PTGR3 MCM10 S100A8 ANXA2R GCA CPT1A E2F8 DCAF12 ZNF473 MAP3K8 HERPUD1 RBM7 IL18R1 THAP2 AKTIP CLC RGS1 NRAS WDFY1 CCR9 PGAP1 USP15 PPIF CD83 ZBTB21 PMAIP1 PFKFB3 KBTBD2 SMIM11 HRH2 FOSL2 ZNF780A CETN3 ARSK PCYOX1 NAPEPLD TYMS LPCAT2 NT5C3A PER1 H3C2 USP46 TENT5C YPEL5 PI16 PEX6 MYC PDE4D CD200R1 ZNF232 IFFO2 CFL2 ADAM9 PLBD1 LTF VAMP1 DNAJA3 NR4A3 RBM4B CREM RNASEH2C CCNE1 TRIM64 DUSP5 RAD51AP1 FPGT SGK1 DTL PLXDC1 NAMPT MKI67 ID3 ETF1 WHAMM NR4A2 TIPARP UBASH3A CHEK1 FGF9 MMP8 ATP8B4 ADCY3 ASPM MTHFD2 FABP5 NDC80 KIF11 PRC1 RBBP8 MMP9 PTP4A1 SRGN CRISP3 ZC3H12A CCNB2 VIPR1 THNSL1 BCL6 SINHCAF MED11 TRIM2 RUMY4 CCDC50 CPM CNTLN ODC1 NFKBIA ZNF331 ZBTB10 BAZ2B ZDBF2 MED31 NCAPG PAQR8 SLC22A17 ZNF616 S100A12 HDIP1 DYNLT1 GATA3 ABCG1 TOP2A PBK IDI1 BUB1B FBXO33
